Paper: PMC8657694
Source: Rummagene, which extracts columns of genes from supplementary tables. Genes are given as human symbols even where the study used another organism, and not in the table's order.

Column: ijms-22-13057.nxml--Abbreviation
Caption: of TCA cycle-related enzymes are localized in the cytosol, but not in the mitochondria (**Table 1**)  TCA cycle-related enzymes and diseases arising from their dysfunctionCSACLYeCSACO1ACO2IDH1IDH2SDHAGastrointestinal stromal tumors, paragangliomas, renal cell carcinoma, T-cell acute leukemia (in humans, in vivo)Gastrointestinal stromal tumors, paragangliomas (in humans, in vivo)FHOGDHMDH1MitochondriaME1ME2ME3GOT1
Genes (14): ACLY, ACO1, ACO2, CS, FH, GOT1, IDH1, IDH2, MDH1, ME1, ME2, ME3, OGDH, SDHA
